Paper: PMC7884393
Gene lists read by software from the paper's tables and supplementary files (Rummagene). Names were converted to human gene symbols, whatever the organism studied; row order is not kept.

Column: 41467_2021_21330_MOESM3_ESM.xlsx-x-Supplementary_Data_2_Gene_sets_from_the_literature_used_to_evaluate_the_DRIAD_framework_in_Fig_1c
Caption: names previously reported in the literature to be associated with an aspect of AD progression3**2**  Supplementary Data 2
Genes (44): EHMT2 APP CDK2AP1 GNAS FIS1 LMAN2L BCAS1 DCTN1 NDRG2 HM13 FBXO44 MBNL2 ROGDI BCL2L1 PPFIA2 PTPRS ZNF385A SORBS1 FAM131A CTNNA1 GFAP PRKACB KIDINS220 DLG1 SRRM2 AGRN RNF220 MACF1 SPTAN1 TMEM144 PFKFB3 DOCK9 PPP3CA PLD3 MBP DST WNK1 NDRG4 NCAM1 MAP4K4 TPD52L1 PFKP SMARCC2 MAST3

Column: 41467_2021_21330_MOESM3_ESM.xlsx-x-Unnamed_1
Caption: names previously reported in the literature to be associated with an aspect of AD progression3**2**  Supplementary Data 2
Genes (37): CRABP2 CYP4X1 TWIST1 SMAD6 LOX ACTA2 LOXL4 ACTA1 LATS2 ACTG2 COL7A1 CRABP1 LAMA4 SLC22A6 CPA2 SIX2 DSP SLC22A8 LAMC1 SLC22A3 PDE5A TJP3 NET1 COL4A6 GPC4 CYP3A5 SLC22A2 CYP4B1 WNT6 GPC6 BHMT2 SIX1 FHL5 FBLN5 LAMA2 NR4A1 LOXL1

Column: 41467_2021_21330_MOESM3_ESM.xlsx-x-Unnamed_2
Caption: names previously reported in the literature to be associated with an aspect of AD progression3**2**  Supplementary Data 2
Genes (35): TPCN1 AK5 PTPN1 SULT4A1 RASA1 CCDC28A NLK CDK5R1 WDR37 INA SYT13 NFIL3 MAFF OPTN SUMO3 NRIP2 NSF AFTPH MYH7 ZC3H12B NEFM CCDC6 ERC2 OTUB1 TAGLN3 MAGEE1 MYT1L HTR1E CBLN2 SYT3 RNF175 CABP1 BEND6 GABRB3 SLC1A4

Column: 41467_2021_21330_MOESM3_ESM.xlsx-x-Unnamed_3
Caption: names previously reported in the literature to be associated with an aspect of AD progression3**2**  Supplementary Data 2
Genes (14): SLC16A3 EGR1 LGALS3 HMOX1 MMP9 MET ATR LAX1 PLAU SERPINE1 HIF1AN EIF4EBP1 VEGFA PGF

Column: 41467_2021_21330_MOESM3_ESM.xlsx-x-Unnamed_4
Caption: names previously reported in the literature to be associated with an aspect of AD progression3**2**  Supplementary Data 2
Genes (61): MLLT10 PROC RERG ADAMTS2 TFPT BOLA3 KRT5 PPEF1 VWC2 POMC PRKG2 SST GNA15 PPL PIK3C2B PLAC8L1 ADCYAP1 SERTAD4 HSPB3 MAS1 FNIP1 NIN PRKAB2 SPMIP6 XRN1 MRPS18A EP400 MRPL27 ZBTB5 ANGPT1 KATNAL2 MAX LRRC17 DACT1 LYST ANGEL2 CREB3L1 SLTM HES4 MSC RAPGEF4 SGCG FRMPD2 JAK2 NDUFA8 MTMR12 EFCAB5 TXNDC17 COL21A1 CRH EMG1 SLN NDUFA13 FUNDC1 USP47 KHDC1 RPH3A LSM14A GPATCH8 SNAI2 ART3

Column: 41467_2021_21330_MOESM3_ESM.xlsx-x-Unnamed_5
Caption: names previously reported in the literature to be associated with an aspect of AD progression3**2**  Supplementary Data 2
Genes (99): GNG11 DPYSL4 TNC ISLR2 ZFP36L1 RBM41 ETS2 ETS1 UGT8 CRACDL CLASRP POLR3E METTL22 ZBTB41 IDH2 RNPEP RBM28 RBM3 HNRNPC RPE BCAR3 THAP2 CAV1 DCAF15 INHA TCTA DIPK1A CDK5RAP3 AQR GABRA2 SART1 EML2 ARHGEF10L PGM5 LRTM1 MRPL2 HLTF FKBP5 ARRDC2 AQP4 GRM8 PLA2G7 MYO5B ZFYVE16 METTL16 CIRBP ZNF408 CD93 CALCRL PAPOLA PRPF31 ENPEP IDI1 HPGD AMN HOOK2 ZMYM1 CAMK4 ZNF175 HEATR1 COL1A1 SERPINH1 KIF17 MARCHF11 APLNR LCAT SETD7 SLC11A2 CRYM RHOB SLC25A28 SLC38A5 EMP1 MANBAL GARIN5A TST MAN2B1 TSSC4 RGS5 KCTD7 EMCN GRAP UBE2G2 CROCC INPP5K FUBP1 ZNF141 DGAT2 THAP1 TMTC3 TRA2A PURB RWDD3 FEN1 LIPA PAPLN ERP44 RASGRP3 UBA6

Column: 41467_2021_21330_MOESM3_ESM.xlsx-x-Unnamed_6
Caption: names previously reported in the literature to be associated with an aspect of AD progression3**2**  Supplementary Data 2
Genes (340): REXO4 INTS9 L3MBTL1 TOB1 GAGE12F NOTCH1 DDX23 PYROXD2 STK36 ZNF410 NOP2 SPECC1L SRRT ZIC3 SCGB1A1 QRICH2 PKN3 RXRA PHF8 KCNJ10 SPINK8 TSEN54 ZMYND8 TCF3 PLCB3 CHST12 CASC3 EHMT1 SERPINF2 LRRC8A PIM3 SLC43A1 SSH2 MBD5 DTX2 NEIL1 TLR5 RBM6 CSAG1 MYCT1 CCDC69 FAM50A SLC2A4RG SEC14L4 IFRD2 B4GALNT4 SAFB2 CCDC88B SOX12 TAF3 INSR TNFSF14 GSDMB SCRIB CCDC81 ARAP1 ABCC10 ZBTB40 HSD17B1 TRAF7 ACKR3 ZHX3 TOB2 SLC12A7 POLD1 RGS3 RFX1 NHEJ1 IMPDH1 GTF2IRD1 UIMC1 TAL1 ELK1 NEO1 PRP4K FAM167B MIA RBM4B DVL2 SLC39A11 MBD6 ASXL1 RCC2 TP53I13 LLGL2 DNAJB6 PARP16 MAPK4 TRABD CDH26 FGFR4 ATAD3C ZKSCAN5 RSAD1 PLOD3 MTMR3 ANKRD10 H2BC5 SMG5 HEXD BTNL9 POMT2 LMAN2L EIF3B GPR107 LTBP3 MKNK2 SLC23A3 ZNF768 FOXN3 AXIN1 KLHL21 EFNB1 HIGD1B BIN3 SALL3 ACTR1B RBM19 PDIA4 INPPL1 HSPB1 ZNF417 NFATC3 CHD4 NAA16 KIAA0930 ADORA2A EVC2 ZDHHC18 SLC38A2 CLEC18A RAF1 CACFD1 STARD10 NADK UCP3 KLHL17 PCF11 MORC4 DCLRE1C RBM38 KANSL1 ZRSR2 PLAAT2 SLC25A20 KIF7 ZNF384 ELMOD3 EGFR LONRF3 ZNF587 KAT2A MAX SPEN SETD1A CDH23 NPFF DUSP18 CHST11 TRIM39 CCDC102A UBE2C TBC1D14 PPP2R1B POGK DDX39A AVIL STK11 SLFNL1 XPNPEP3 CCL27 NF1 RANBP3 ZSWIM8 WWC3 MICAL3 PHF21B HSD11B2 KSR1 ZNF692 PLOD1 ZKSCAN1 LEAP2 ZNF592 GNRH1 TRPM7 KDSR SLC25A28 GOLGA3 GDPD3 GAS2L3 RPS6KB1 SNRNP48 HPS4 MAP2K3 ZNF561 CDKN2C CDK13 CDK2AP2 LYG1 SLC7A5 CLCN7 PCDH1 DNAJB2 SZRD1 SPR PHB1 CTRL DYRK3 SLA2 NCOA3 BNIPL TTC31 MAP3K3 SLC25A1 GALM CYP39A1 ULK2 CTDSPL CLK2 ABCC2 MORC2 ANAPC16 C2CD2 ZBTB16 SLC7A9 FANCC STX2 XKR8 IL3RA ABCD4 TLE3 ABCA7 TCF15 CLEC18C ZNF618 CDIP1 SLCO1A2 PLCG1 CLK3 METTL25B ASPRV1 PER1 PHF19 PTH1R RELA LMNB2 HSPA1A KHNYN CARS2 SLC26A1 CUX1 ANKZF1 BANP TMX1 TBX3 CPT1B LRCH4 CTDSP2 CGN POGZ LSMEM1 ARHGAP17 SPACDR GCC1 SEC24C RBM14 BCAR1 STK38 ZNF346 ODAD3 PATL1 PLK5 DPP3 PTPRU H2BC21 AP1G2 MICALL2 RBM4 SMARCC1 SLC6A12 STAT5B SHROOM1 RCC1 ZSCAN22 PAK2 P4HA2 CBX2 COLGALT1 CRB2 POLG GTPBP2 PHRF1 MEX3A SAP30L HS1BP3 KLF15 SMO ZNF862 TAF1C NXF1 ITSN2 TPD52L2 TYK2 RGL2 LPCAT3 CTBP2 FOXJ1 HMG20B RBM48 LEMD2 STARD3 TCAP PPP1R10 BCL6B CCDC142 AGBL5 PHF10 UBALD2 ZNF175 SIRT7 COA1 SMAD4 YKT6 PLEKHM1 SBF2 MKS1 APBA3 FOXF1 CHKB NACC2 MKLN1 ZBTB1 MPST SRGAP1 WDR6 ANKRD9 CROCC SMPD4 NELFA

Column: 41467_2021_21330_MOESM3_ESM.xlsx-x-Unnamed_7
Caption: names previously reported in the literature to be associated with an aspect of AD progression3**2**  Supplementary Data 2
Genes (88): NME1-NME2 COG1 RETNLB LDLRAD3 PEX14 LOXL2 CARTPT SF3B2 NME2 FOXP1 SCFD2 MTMR10 AFF4 MAML2 ZFP36L1 BMPR2 PSEN1 BLTP2 DZIP1 NIPAL2 GPRC5B ARRDC3 WWTR1 SHD EPC1 TRIL NDUFV3 TUBA4A DNAJC3 HIF1A PSME3IP1 TCF7L2 CASK GLP1R PNPLA8 ANAPC13 AIDA TPI1 CELA2A VGLL2 HIPK3 PSD3 SIM2 COL27A1 ARHGEF40 GNG12 MAP3K13 DIO3 CXCR4 ZKSCAN1 AKT2 PRRC1 PRELP METTL3 SSBP1 RORA BLTP3B FSTL4 SLC44A1 CENPL AGA PTGER4 LRRC61 NOTCH2 SALL1 ANAPC7 COL1A2 METTL13 DTNA TMEM87B TINF2 ITGA2 PYY SSR3 NEBL PCSK1 MRPS25 YPEL4 DDR2 SULT1E1 GABARAPL1 SLC6A11 SATB2 SH2B2 PTGS2 DAZAP1 AGER CCDC59

Column: 41467_2021_21330_MOESM3_ESM.xlsx-x-Unnamed_8
Caption: names previously reported in the literature to be associated with an aspect of AD progression3**2**  Supplementary Data 2
Genes (337): RUFY1 TTC31 MT1H NOTCH1 MTSS2 TMEM170A AK4 FBXL7 FLCN CEP104 HPS4 TAF1C PRKD1 ADORA2A ARHGEF10L SOCS4 CCDC85C PEPD RND2 CAB39L PER1 TAF4 KATNAL2 SMOX SELPLG HOMER3 RENBP GAL3ST4 PDGFRB CNNM3 ZNF260 ING5 NUDT16L1 CMBL TMEM184B HMBOX1 CRB2 KRCC1 SIRAL2 LSS PIGM SERHL2 ABL1 TBC1D20 KIF13A RERE KLF15 EED HBP1 TLE4 SFRP2 NFIB TMEM229A BRD8 VPS54 UBIAD1 SIGLEC8 PPP1R3G NKX2-2 PRELP ZNF319 FTSJ3 SLC6A12 DDX11 MXI1 RORA DHX38 ZSCAN29 GALM UBE2G2 FOXN3 ARL5A POFUT4 CRK CPSF2 FOXO4 NFATC3 RASA4 FMNL3 TRPV3 COL9A1 KIF1C CTNS KCTD18 PHF19 CNOT6 HIGD1B CREBBP UNC119B NCOA1 CASC3 MTF1 VEGFB GJC1 ZNF646 OSBPL2 DDIT4 ANAPC16 TCF3 MDGA1 PHF21A PLCB3 FAM43A INPP5K BCL2L1 MTCL2 SF3B2 RHOQ MGLL ARHGEF40 ZNF853 KRABD2 REPIN1 SETD2 SKI SHROOM1 SLC38A2 ARAP1 SH3PXD2B SLC25A48 COL5A3 SMARCC1 ZNF599 HDAC1 B3GAT2 PRX RAF1 TAF8 SMAD7 ACIN1 CDKN2C RRP1B IQCE PM20D2 FOXJ1 C14orf93 TECR KLHL36 SMOC1 BTBD7 PAK4 ZBTB12 DLL1 CALCOCO1 CARHSP1 SUPT6H DAXX ZHX1 CDK2AP1 RBM28 MAML1 TOB2 KHSRP ZNF234 PLEKHM2 TRIM65 PEAK1 MSX1 MID1IP1 SASH1 RBM4B KANK2 TGFB1I1 NIPBL PSMC3IP CDA RGMA CLIP2 OMA1 SYVN1 PLCG1 TEX261 TMEM79 RPL36AL IKBKB PAF1 KCNJ10 SGPL1 RGCC PTPN23 HDGF ELN PI4K2B MIER1 GIPR ANKRD40 SNRNP48 PNPT1 SAFB2 NADK POLH KIF5B EZR PPP4R2 CEP112 BRD7 NHERF2 POLR2F KTN1 ZBTB7B HIBCH UBAC1 ZNF235 ZNF438 SESN3 NAA16 ZNF385A GDF11 SMTN LRRC58 EPN2 POU3F2 A2ML1 PPT2 ITGB5 S100A4 KLHL24 WDR55 ERMAP FBXO2 STAG1 DOT1L TCF7L1 MAPK7 WSCD1 DNASE1 BLM KCTD11 CGN MLYCD BCAM RHOJ WDR6 ARID1A LRP5 MT1E MGAT1 SLC9D1 DDIT4L GNG7 MKLN1 POLR3GL PHLPP1 NR2F2 SLC6A9 HMG20B PHRF1 CLHC1 NSL1 ARHGAP5 PTRHD1 ZNF326 MFSD11 VAT1 MPST LETM1 CHST11 FAM193A PPM1K HEY2 MT1G SLC39A11 CCDC40 SLC4A11 KCNJ16 ZNHIT6 CYP20A1 DENND2A ZNF672 MSRB3 FZD8 PRPF38B SRCAP TSC22D3 DVL2 SLC6A8 MAF PAN2 HCFC1 UBR5 RBPMS2 GIGYF2 PLXNB1 CEP350 CSK MRAS SLC41A1 ZSCAN21 MED1 AKT1 MT-ND5 SLC61A1 P2RX7 COG2 CXCR4 KAT6A SALL3 ITPK1 LAMB2 ZSWIM7 MT1F KANSL1 CERS4 SIRT1 RPS21 EHMT1 INPPL1 PSPH HACL2 USF2 PNISR MAX POU3F3 SOX13 WDR59 PLEKHB1 TRIM8 APLN VASH1 BEND7 LRCH3 IL17RB IGFBP5 MED12 TBC1D9B WWC3 MAPKAP1 TAL1 SLC12A7 TSPAN11 PHF2 SLC26A6 ZC3H10 SMC3 FYCO1 HSPB2 CSRP1

Column: 41467_2021_Article_21330.nxml--Symbol
Caption: (see “Methods”). The list of targets was subsequently sorted by the aggregated p-value (Table **1**)  Top ten targets that consistently appear in the top positive or negative interactionsNEK6NEK3RPS6KA2LATS2ABL2DCLK3MARK1STK17BNEK9STK17A
Genes (10): STK17B MARK1 NEK6 ABL2 NEK9 NEK3 RPS6KA2 DCLK3 STK17A LATS2

Column: 41467_2021_21330_MOESM4_ESM.xlsx-Sheet_1-Target
Caption: and mRNA levels were then measured using the high-throughput, intermediate read density RNAseq method **3**  Supplementary Data 3
Genes (28): AURKB EGFR JAK3 BRAF TBK1 ROCK1 FLT3 HDAC1 ALK SIK1 PIK3CA CDK4 MET JAK1 SRC CHUK BRD2 AURKA BTK ACVR1 PDK1 JAK2 ROS1 KDR ERBB2 ABL1 PARP1 AKT1
